Paper: PMC4848931
Gene lists read by software from the paper's tables and supplementary files (Rummagene). Names were converted to human gene symbols, whatever the organism studied; row order is not kept.

Column: ijms-17-00475-s001.xlsx-Blatt1_Table_S2-Table_S2_Significantly_deregulated_genes_in_WT
Caption: Click here for additional data file
Genes (2104): A1CF, ABCA12, ABCA3, ABCA8, ABCB1, ABCC2, ABCC6, ABCC9, ACADL, ACADS, ACADSB, ACAP1, ACAT1, ACE2, ACMSD, ACOT11, ACOT12, ACOT4, ACOT6, ACOX2, ACP3, ACSBG2, ACSF2, ACSL1, ACSL6, ACSM2B, ACSM3, ACSM5, ACSS1, ACTA1, ACTR3C, ACY1, ACY3, ADA, ADAM11, ADAM19, ADAMTS14, ADAMTS16, ADAMTS2, ADAP1, ADCY10, ADCY3, ADCY6, ADCY7, ADGRA1, ADGRA2, ADGRB2, ADGRF1, ADGRF5, ADGRG1, ADGRG2, ADGRV1, ADH6, ADHFE1, ADIRF, ADORA2B, ADORA3, ADRB1, ADTRP, AEBP1, AFAP1L2, AFF2, AFM, AFP, AGMAT, AGR2, AGRN, AGT, AGTR1, AGXT, AGXT2, AIF1L, AJAP1, AK4, AK7, AKAP19, AKR7A3, AKR7L, ALB, ALDH1A1, ALDH1L1, ALDH4A1, ALDH6A1, ALDH8A1, ALDOB, ALK, ALPK2, ALPL, ALS2CL, AMACR, AMBP, AMDHD1, AMH, ANGPT2, ANGPTL2, ANGPTL3, ANGPTL6, ANK2, ANK3, ANKFN1, ANKRD18A, ANKRD2, ANKRD22, ANKRD33B, ANKRD35, ANKRD50, ANKS4B, ANO2, ANO4, ANO5, ANPEP, ANTXR1, ANTXR2, ANXA3, ANXA9, AOC1, AOX1, AP1M2, AP1S3, APBA2, APC2, APCDD1L, APOBEC3C, APOBEC3G, APOC1, APOC3, APOH, APOM, AQP1, AQP2, AQP3, AQP6, AQP7, ARFGEF3, ARG2, ARHGAP20, ARHGAP22, ARHGAP25, ARHGAP29, ARHGAP8, ARHGEF16, ARHGEF35, ARHGEF37, ARHGEF38, ARK2C, ARL4D, ARL9, ARSF, ARSL, ASAP1, ASB15, ASB2, ASB5, ASB9, ASCL3, ASGR1, ASPA, ASPDH, ASPG, ASPM, ASPN, ASS1, ASTN1, ATAD2, ATAD5, ATOH7, ATP12A, ATP1A1, ATP1A4, ATP1B1, ATP1B2, ATP2C2, ATP6V0A4, ATP6V0D2, ATP6V1B1, ATP6V1G3, AUH, AUNIP, AURKB, AVPR1A, AVPR2, AZGP1, B3GALT2, B3GAT1, B3GNT4, B4GALNT4, BACH2, BAIAP2L2, BAIAP3, BARD1, BARX1, BASP1, BAZ1A, BBOX1, BCAM, BCL11A, BCL2L10, BCO1, BDH1, BDH2, BDKRB1, BDKRB2, BEX1, BEX5, BFSP2, BHLHE22, BHMT, BHMT2, BICDL1, BICDL2, BKGD, BLM, BLNK, BMP1, BMP5, BMP8A, BMPER, BMPR1B, BOC, BORA, BPHL, BRCA1, BRCA2, BRSK1, BSND, BSPRY, BTBD17, BTC, BTNL9, BUB1, BUB1B, C10orf67, C11orf52, C11orf86, C11orf87, C16orf89, C19orf33, C1QA, C1QB, C1QC, C1QTNF12, C1QTNF7, C1orf115, C1orf116, C1orf210, C2CD4D, C3orf70, C5orf58, C6, C9, CA10, CA12, CA14, CA2, CA4, CA8, CABP1, CABYR, CACNA1A, CACNA1G, CACNA2D1, CACNA2D3, CACNB2, CACNB3, CACNG6, CALB1, CALCA, CALCR, CALHM4, CALU, CAMK1D, CAMSAP3, CAPN12, CAPN13, CAPZA3, CARD10, CARMIL1, CASR, CASZ1, CATIP, CATSPERT, CAVIN4, CBLC, CBX2, CCDC136, CCDC138, CCDC148, CCDC160, CCDC178, CCDC196, CCDC198, CCDC3, CCDC30, CCDC88A, CCK, CCL11, CCL18, CCNA2, CCNB1, CCNB2, CCND2, CCNE2, CCNI2, CCR1, CCSAP, CCSER1, CD14, CD163, CD163L1, CD180, CD19, CD22, CD24, CD276, CD300A, CD36, CD6, CD68, CD79A, CD84, CD96, CDC20, CDC25A, CDC25C, CDC42BPG, CDC45, CDC50B, CDC7, CDCA2, CDCA7, CDCA8, CDH1, CDH11, CDH12, CDH15, CDH16, CDH24, CDH7, CDH9, CDHR3, CDHR5, CDK1, CDKL1, CDKL2, CDKN1C, CDO1, CDON, CDS1, CDT1, CEACAM1, CEACAM3, CELF4, CEMIP, CENPA, CENPE, CENPF, CENPH, CENPK, CENPL, CENPM, CENPU, CENPW, CEP170, CEP41, CERKL, CERS1, CES3, CES4A, CFAP221, CFAP70, CFAP77, CFB, CFTR, CGN, CGNL1, CHCHD10, CHDH, CHEK2, CHGA, CHGB, CHL1, CHN1, CHRM3, CHRNA1, CHRNA5, CHRNE, CHST1, CHST11, CHSY3, CIDEB, CILP, CILP2, CIMAP1C, CIMAP1D, CISH, CIT, CITED1, CKAP2L, CKB, CKLF, CKMT1A, CKMT2, CKS2, CLCN5, CLCNKA, CLCNKB, CLDN10, CLDN14, CLDN16, CLDN19, CLDN2, CLDN20, CLDN23, CLDN3, CLDN4, CLDN6, CLDN7, CLDN8, CLEC18B, CLEC3B, CLEC4A, CLIC5, CLMN, CLMP, CLNK, CLRN3, CLTRN, CLU, CMBL, CMTM3, CMTM4, CMTM7, CNDP1, CNGA1, CNKSR1, CNR1, CNRIP1, CNTFR, CNTN2, CNTN5, CNTNAP2, CNTNAP3, CNTNAP3B, COBL, COBLL1, COCH, COL13A1, COL14A1, COL16A1, COL19A1, COL1A1, COL1A2, COL25A1, COL2A1, COL3A1, COL4A3, COL4A4, COL5A1, COL5A2, COL6A2, COL6A3, COL6A6, COL8A1, COL8A2, COLEC12, COLGALT1, COLGALT2, COMP, COMTD1, CORO1C, COX7A1, CPA3, CPA6, CPEB2, CPEB4, CPNE7, CPT1A, CPT1C, CPXM1, CPXM2, CPZ, CRABP1, CRABP2, CRB3, CRHBP, CRIPTO, CRLF1, CRTAM, CRYAB, CRYBB3, CRYGD, CRYL1, CRYM, CRYZ, CTH, CTHRC1, CTSH, CTSK, CTSV, CTXN3, CUBN, CWH43, CX3CL1, CXCL14, CXCR4, CXCR6, CXXC4, CYB5A, CYFIP2, CYP17A1, CYP24A1, CYP26A1, CYP27B1, CYP27C1, CYP3A4, CYP3A5, CYP3A7, CYP4A11, CYP4A22, CYP4F12, CYP4F3, CYP8B1, CYRIA, CYRIB, CYS1, CYSRT1, CYSTM1, CYTL1, DACH2, DACT2, DACT3, DAO, DAPL1, DAPP1, DCAF12L1, DCC, DCDC2, DCHS1, DCLK1, DCSTAMP, DCXR, DDC, DDHD1, DDIAS, DDN, DDO, DEFB1, DEPDC7, DGKI, DGKK, DHDH, DHRS11, DHRS9, DIO1, DKK2, DLGAP5, DLK1, DLK2, DLL3, DMGDH, DMRT1, DMRT2, DMRT3, DMRTA1, DMTN, DNAAF1, DNAH11, DNAJC6, DNASE1, DNASE1L2, DNASE1L3, DNER, DNMT3L, DOK1, DPEP1, DPP10, DPP4, DPYS, DPYSL3, DSCAML1, DSCC1, DSE, DSG2, DTL, DUSP26, DUSP4, DUSP9, DYDC2, DYNLT5, E2F7, E2F8, EAF2, ECEL1, ECHDC3, ECRG4, EDDM3A, EDNRA, EEPD1, EFHD1, EFS, EGF, EGFLAM, EHBP1L1, EHD3, EHF, EHHADH, ELF3, ELF5, ELMO3, ELMOD1, ELOVL2, ELOVL4, ELOVL7, EMB, EMCN, EME1, EMILIN2, EMX1, EMX2, ENAH, ENAM, ENC1, ENPEP, ENPP3, ENPP5, ENPP6, ENPP7, ENTPD2, ENTPD3, ENTPD5, ENTPD8, ENTREP1, EOMES, EPB41L4B, EPCAM, EPCIP, EPHA1, EPHB1, EPHB2, EPHB3, EPHX2, EPN3, EPOP, EPOR, EPS8L2, ERBB3, ERBB4, ERICH2, ERICH3, ERICH4, ERICH5, ERLN, ERP27, ESCO2, ESPN, ESRP1, ESRP2, ESRRB, ESRRG, ETNK2, ETNPPL, ETV1, ETV4, ETV5, EVPLL, EXOC3L4, EXPH5, EXTL1, EYA1, EZH2, F11, F2RL1, F2RL2, F5, FA2H, FABP1, FABP3, FABP5, FADS2, FAIM2, FAM110C, FAM131B, FAM149A, FAM151A, FAM153A, FAM181B, FAM20A, FAM217A, FAM222A, FAM3B, FAM78A, FAM78B, FAM81B, FANCA, FANCD2, FANCI, FAP, FAXC, FBLL1, FBLN1, FBLN2, FBLN7, FBN1, FBN2, FBN3, FBP1, FBP2, FBXL16, FBXO2, FBXO41, FBXO5, FCAMR, FCGR2C, FCHO1, FDCSP, FFAR3, FGD4, FGF1, FGF9, FGFR3, FHIT, FIRRM, FKBP10, FKBP7, FLRT2, FLT1, FMNL1, FMO1, FMO4, FMO5, FMOD, FN1, FOLH1, FOLR1, FOLR2, FOLR3, FOXD1, FOXI1, FOXM1, FOXO6, FOXQ1, FPR3, FREM1, FREM2, FRK, FRMD1, FRMD3, FRMD5, FRMD6, FRMD7, FRRS1L, FSCN1, FST, FSTL1, FSTL4, FTCD, FTCDNL1, FUT3, FUT5, FUT6, FXYD2, FXYD3, FXYD4, FYB2, FZD10, FZD2, FZD7, G0S2, G6PC1, GABBR2, GABRA2, GAD1, GADL1, GAL3ST1, GAL3ST4, GALNT1, GALNT14, GALNT18, GALNT3, GAS1, GAS7, GATA2, GATA3, GATM, GBA3, GCGR, GCNT1, GCNT4, GDA, GDF1, GDF15, GDNF, GDPD3, GFRA4, GGT1, GGT6, GGTA1, GGTLC1, GGTLC2, GHRL, GINS1, GINS2, GINS4, GIPC2, GJA3, GJB1, GJB2, GJC1, GK, GK3, GLDC, GLI3, GLIPR1, GLIPR2, GLOD5, GLRX, GLS, GLTPD2, GLYAT, GLYATL1, GLYCTK, GNG2, GOLT1A, GOT1, GP2, GPC2, GPC5, GPD1, GPHN, GPR137C, GPR155, GPR158, GPR160, GPR171, GPR19, GPR65, GPR68, GPRC5B, GPRC5C, GPT, GPX3, GPX7, GPX8, GRAMD1C, GRAMD2A, GRB14, GRB7, GREM1, GRHL1, GRHL2, GRIA3, GRIK1, GRIN2D, GRK6, GRM2, GRTP1, GSTA2, GSTA5, GSTM1, GSTM3, GSTT1, GTSE1, GTSF1, GULP1, GXYLT2, H1-5, H2AC11, H2AC13, H2AC16, H2AC25, H2BW2, H3C11, H3C12, H3C2, H3C4, H3C7, H4C6, HAMP, HAO2, HAPLN3, HAS2, HECW1, HELT, HEPACAM2, HEPH, HEY1, HGD, HHIP, HHLA2, HIBADH, HIBCH, HIC1, HKDC1, HLA-DMB, HLF, HMCN1, HMGA2, HMGCS2, HNF1A, HNF1B, HNF4A, HNF4G, HOGA1, HOOK2, HOXA11, HOXB3, HOXB6, HOXB8, HOXB9, HOXD1, HOXD8, HPCA, HPD, HPGD, HPN, HRG, HRK, HS3ST2, HS6ST2, HSD11B2, HSD17B8, HSF2BP, HSPA12A, HSPA4L, HSPB8, HTR1F, HTR2B, HYAL1, ICA1, IDNK, IDO1, IDO2, IFI16, IFNAR2, IGDCC3, IGDCC4, IGF2, IGF2BP1, IGFALS, IGSF11, IGSF21, IGSF3, IGSF9, IGSF9B, IHH, IKBIP, IL10, IL13RA2, IL17D, IL17RB, IL1R2, IL20RB, IL22RA1, IL2RB, IMPA2, INA, INAVA, INHBA, INPP5J, INS-IGF2, IQUB, IRF6, IRX1, IRX2, IRX3, IRX5, ISG15, ISLR, ITGA2, ITGA8, ITGB3, ITGB6, ITGB8, ITIH1, ITIH5, ITLN1, ITLN2, IYD, JUP, KAZN, KBTBD11, KBTBD12, KCNC1, KCNC2, KCNC4, KCNE1, KCNE4, KCNE5, KCNG1, KCNG3, KCNH2, KCNH6, KCNH8, KCNIP4, KCNJ1, KCNJ10, KCNJ13, KCNJ15, KCNJ16, KCNJ3, KCNJ6, KCNJ8, KCNK12, KCNK13, KCNK2, KCNK5, KCNN1, KCNT1, KCTD8, KDF1, KDM2B, KHDC1, KHK, KIAA1210, KIF11, KIF12, KIF13B, KIF14, KIF15, KIF18A, KIF1A, KIF20A, KIF21A, KIF2C, KIF3C, KIF7, KIFC1, KL, KLB, KLC3, KLF5, KLHDC8A, KLHL3, KLHL32, KLHL6, KLK1, KLK3, KLK7, KLK8, KLKB1, KLRC1, KLRC4, KLRK1, KMO, KNG1, KREMEN2, KRT17, KRT19, KRT7, KRTAP19-8, KRTAP21-2, KRTAP3-3, KRTAP5-3, KRTAP5-8, KRTCAP3, KSR2, L1CAM, LAD1, LAIR1, LAMA4, LAMB4, LAMC3, LAMP5, LAPTM5, LARGE2, LASP1NB, LBP, LCK, LCN12, LDHD, LDLRAD2, LDLRAD3, LDLRAD4, LEF1, LEFTY1, LGALS1, LGALS2, LGR4, LGSN, LHFPL2, LHX1, LHX2, LILRB5, LIMK1, LIN28B, LIN7A, LINGO1, LINGO2, LIPC, LIPH, LLGL2, LMNB1, LMNB2, LMNTD2, LMO1, LMO7, LMOD1, LMTK3, LNX1, LOC728392, LOXL2, LOXL3, LPAR1, LPAR4, LPAR5, LPIN3, LPL, LRATD2, LRFN5, LRP1B, LRP4, LRP8, LRRC17, LRRC19, LRRC3B, LRRC43, LRRC4C, LRRC52, LRRC7, LRRC73, LRRK1, LRRK2, LRRN1, LRRN3, LRRN4, LRRTM2, LRRTM4, LRTM2, LSAMP, LSP1, LTBP1, LURAP1, LY6H, LY6K, LY86, LY96, LYPD1, LYPD6B, LZTS3, MAB21L4, MACC1, MACROD1, MACROH2A2, MAD2L1, MAGEL2, MAL, MAL2, MAN1A1, MAN2B1, MAOA, MAOB, MAP1B, MAP3K15, MAP3K20, MAP4K4, MAP7, MAPT, MARCHF10, MARCHF11, MARCHF3, MARCKS, MARCKSL1, MARVELD1, MARVELD3, MCCD1, MCM10, MCM2, MCUB, MDFI, MDGA2, MDK, ME2, MECOM, MEIS1, MEIS2, MELK, MEOX1, MEST, MEX3A, MEX3B, MFAP2, MFAP3L, MFAP4, MFGE8, MFNG, MFSD6L, MGAM, MIA2, MINAR1, MIOX, MIS18BP1, MISP, MKI67, MLLT11, MLXIPL, MMD, MME, MMP11, MMP16, MMP2, MMP23B, MMP24, MMP26, MMP9, MN1, MND1, MOGAT1, MPC1, MPP7, MPPED2, MRC2, MRLN, MRO, MS4A4A, MS4A6A, MS4A7, MSANTD3-TMEFF1, MSRA, MT-ATP6, MT-ATP8, MT-CO2, MT-CO3, MT-CYB, MT-ND1, MT-ND2, MT-ND3, MT-ND4, MT-ND4L, MT-ND5, MT1A, MT1B, MT1E, MT1F, MT1G, MT1H, MT1HL1, MT1M, MT1X, MT2A, MTARC2, MTHFD1L, MTHFD2, MTTP, MTURN, MTUS1, MUC1, MUC15, MUC20, MUC6, MYB, MYBPC2, MYCN, MYH7B, MYH8, MYL3, MYLK2, MYO15A, MYO3B, MYO5B, MYO6, MYO9B, MYOM3, MYOT, MYOZ1, MYRFL, NAAA, NAP1L2, NAPEPLD, NAPSA, NAT8, NAV1, NAV3, NCAM1, NCAPG, NCCRP1, NCKAP5, NDC80, NDNF, NDRG1, NEBL, NECAB2, NECTIN4, NEDD4L, NEK2, NELL1, NELL2, NEURL3, NFAM1, NFATC4, NGFR, NHERF4, NHLRC4, NHSL3, NINJ2, NINL, NIPAL1, NKAIN1, NKAIN3, NKX3-2, NLRP3, NME8, NMNAT3, NMU, NNAT, NOS1, NOSTRIN, NPHS1, NPHS2, NPNT, NPR3, NPTX2, NPW, NPY, NPY1R, NPY5R, NQO1, NR0B2, NR1H4, NR1I3, NR2F1, NR3C2, NR6A1, NRCAM, NREP, NRG1, NRG3, NRK, NRXN1, NSG2, NT5E, NTF4, NTM, NTN4, NTNG1, NUAK2, NUDT1, NUDT11, NUF2, NUP62CL, NUPR2, NXF2, NXNL2, NXPH4, OBP2A, OCLN, ODAM, OGDHL, OGFRL1, OIP5, OLFM3, OLFM4, OLFML1, OLFML2B, OLFML3, OLIG1, OR2T10, OR2T5, OR4X1, OR51E1, OR51E2, OR5L2, OR8I2, ORC1, ORC6, OSBPL3, OSR1, OTUD6A, OVOL1, OVOL2, OXER1, OXT, P2RX5, P3H2, P3H3, PACSIN3, PADI2, PAG1, PAGE4, PAH, PAK6, PALM3, PANK1, PAQR4, PAQR5, PAQR7, PARD6B, PARPBP, PATE2, PATJ, PATL2, PBLD, PCARE, PCCA, PCDH1, PCDH18, PCDH20, PCDHA11, PCDHB10, PCDHB16, PCDHB2, PCDHB6, PCDHB9, PCK1, PCK2, PCLAF, PCOLCE2, PCP2, PCP4, PDE1B, PDE1C, PDE5A, PDE7B, PDE8B, PDLIM3, PDLIM4, PDLIM7, PDZK1, PDZK1IP1, PEBP1, PEBP4, PEG10, PERP, PGCKA1, PGPEP1, PHF19, PHYH, PHYHIP, PHYHIPL, PI16, PIANP, PIGR, PIK3C2G, PIMREG, PIP5K1B, PIPOX, PKDREJ, PKHD1, PKLR, PKMYT1, PKNOX2, PKP3, PKP4, PLA1A, PLA2G12B, PLA2G4F, PLA2G7, PLA2R1, PLAAT2, PLAC1, PLCE1, PLCG2, PLCL1, PLCXD3, PLEK2, PLEKHG7, PLEKHH2, PLEKHO1, PLG, PLIN4, PLIN5, PLK4, PLLP, PLPP4, PLPPR1, PLPPR3, PLS1, PLSCR2, PLXDC1, PM20D1, PMFBP1, PNP, PNPLA1, PNPLA3, PODXL, POGLUT2, POLE2, POLQ, POTED, POU2AF2, POU2AF3, POU3F3, POU3F4, PPARA, PPARGC1A, PPBP, PPFIA2, PPL, PPP1R1A, PPP2R3A, PRAME, PRC1, PRDM16, PRELID3A, PRKAA2, PRKCB, PRKN, PRL, PRLR, PROC, PRODH, PRODH2, PROM2, PROZ, PRR15L, PRR35, PRR5-ARHGAP8, PRRG2, PRRG4, PRRT4, PRRX1, PRSS22, PRSS55, PRSS56, PRSS8, PSD2, PSRC1, PTGER1, PTGER3, PTGFR, PTGFRN, PTGIS, PTH1R, PTK7, PTPN3, PTPRO, PTPRQ, PTTG1, PTTG2, PURG, PVALB, PXDN, PYCARD, PYCR1, PYDC1, QRFPR, RAB11FIP3, RAB11FIP4, RAB11FIP5, RAB17, RAB19, RAB25, RAB31, RAB33A, RAB3IP, RAB42, RAB7B, RAB9B, RAC2, RAD51, RAD51AP1, RADIL, RADX, RAET1E, RALGPS1, RALYL, RAMP3, RANBP3L, RAP1GAP, RAPGEF3, RASA3, RASAL1, RASD1, RASEF, RASGRP1, RASL12, RASSF3, RASSF7, RBKS, RBM24, RBM47, RBP1, RBP2, RBP4, RBP5, RCAN2, RCOR2, RCSD1, RDH12, REEP2, REEP4, REEP6, RELT, REN, RERGL, RETREG1, RFLNA, RGL3, RGMA, RGN, RGS10, RGS17, RGS19, RGS22, RGS4, RGS7, RGS9BP, RHBG, RHCG, RHEBL1, RHPN2, RIDA, RILP, RIMBP3, RIPOR3, RNF125, RNF148, RNF152, RNF166, RNF175, RNF183, RNF186, RNF212B, RNF43, ROBO2, ROR1, RORC, RPH3AL, RPL27A, RPRM, RPS6KA6, RRAD, RRAGD, RRM2, RSPH14, RSPO1, RSPO4, RTKN, RTKN2, RTL4, RTN4R, RTN4RL1, RTP3, RUBCNL, RUNDC3B, RUNX3, S100A14, S100A2, S100A3, S100A6, S1PR5, SACK1B, SACK1D, SACK1F, SACS, SAMD12, SAMD5, SBK1, SCARB1, SCG5, SCGB1D1, SCGB1D2, SCGB2A1, SCIN, SCML2, SCN2A, SCN4B, SCNN1A, SCNN1B, SCNN1G, SCTR, SDC1, SDC4, SEBOX, SEMA3A, SEMA3G, SEMA6D, SERINC2, SERPINA5, SERPINA6, SERPINC1, SERPINE1, SERPINF2, SERPINH1, SERPINI2, SFRP2, SFXN2, SGIP1, SGK2, SGMS2, SGO1, SGPP2, SGSM1, SH2D3A, SH3BP1, SH3GL2, SH3PXD2A, SH3YL1, SHANK1, SHANK2, SHC4, SHD, SHF, SHMT1, SIAE, SIGLEC1, SIGLEC15, SIGLEC7, SIM1, SIX1, SIX2, SIX4, SKA1, SKA3, SLC10A2, SLC10A4, SLC12A1, SLC12A3, SLC13A1, SLC13A3, SLC14A1, SLC15A1, SLC15A2, SLC15A3, SLC16A1, SLC16A12, SLC16A4, SLC16A5, SLC16A7, SLC16A9, SLC17A1, SLC17A3, SLC17A9, SLC1A1, SLC1A3, SLC22A11, SLC22A12, SLC22A13, SLC22A2, SLC22A24, SLC22A3, SLC22A6, SLC22A7, SLC22A8, SLC23A1, SLC23A3, SLC25A10, SLC25A30, SLC25A4, SLC25A42, SLC25A48, SLC26A4, SLC26A7, SLC26A9, SLC27A2, SLC28A1, SLC2A12, SLC2A2, SLC30A2, SLC30A3, SLC30A8, SLC32A1, SLC34A1, SLC34A2, SLC34A3, SLC35F3, SLC36A2, SLC37A2, SLC38A11, SLC38A3, SLC39A5, SLC3A1, SLC43A2, SLC43A3, SLC44A3, SLC44A4, SLC47A1, SLC47A2, SLC4A1, SLC4A11, SLC4A4, SLC4A9, SLC51A, SLC51B, SLC52A3, SLC5A1, SLC5A10, SLC5A11, SLC5A12, SLC5A2, SLC5A8, SLC5A9, SLC60A1, SLC67A1, SLC6A12, SLC6A13, SLC6A19, SLC7A11, SLC7A7, SLC7A8, SLC7A9, SLC9A2, SLC9A3, SLIT1, SLIT3, SLN, SMIM1, SMIM22, SMIM24, SMIM5, SMLR1, SMOC2, SMPD3, SMTNL2, SNCAIP, SNCB, SOAT2, SOD3, SORD, SOST, SOSTDC1, SOWAHA, SOX11, SOX4, SOX6, SOX8, SP5, SPANXB1, SPATA13, SPATA31A1, SPATA4, SPC24, SPEF1, SPESP1, SPINK1, SPINK2, SPINK5, SPINK8, SPINT1, SPMIP6, SPNS2, SPOCK3, SPON1, SPP1, SPR, SPTBN2, SPTLC3, SPX, SRARP, SRPX2, SRSF12, SST, SSTR2, SSUH2, ST6GAL2, ST6GALNAC2, ST8SIA2, STAC, STAC2, STAG3, STAP1, STAR, STAT4, STIL, STK32A, STK32B, STMN2, STMN4, STON2, STPG2, STXBP5, STXBP5L, SUCNR1, SUGCT, SULT1C2, SUSD2, SUSD4, SUSD5, SVOPL, SYPL2, SYT11, SYT13, SYT14, SYT9, TAC3, TACSTD2, TBC1D10C, TBC1D24, TBX2, TCEA3, TCF24, TCF4, TCHH, TDO2, TDRD9, TEAD2, TEDC2, TEK, TEKT3, TEKT5, TENM1, TENM2, TENM3, TENM4, TENT5B, TESC, TET1, TEX15, TFAP2A, TFAP2B, TFCP2L1, TGFB3, TGFBI, TGFBR3, THBS2, THEMIS2, THRB, THSD7A, THSD7B, TIAM1, TICRR, TIMD4, TIMELESS, TIMP2, TINAG, TJP3, TLCD1, TLDC2, TLR4, TM4SF5, TM7SF2, TMC4, TMED6, TMEM100, TMEM116, TMEM119, TMEM121B, TMEM125, TMEM130, TMEM132A, TMEM139, TMEM150C, TMEM171, TMEM174, TMEM176A, TMEM176B, TMEM178A, TMEM190, TMEM207, TMEM213, TMEM232, TMEM266, TMEM35A, TMEM37, TMEM45A, TMEM45B, TMEM47, TMEM52B, TMEM59L, TMEM61, TMEM63B, TMEM72, TMEM92, TMIGD1, TMPRSS2, TMPRSS4, TMSB10, TMSB15A, TMSB15B, TNC, TNFRSF11B, TNFRSF4, TNFSF10, TNNC1, TNNI2, TNNT2, TNS4, TOM1L1, TOP2A, TOX3, TP53INP2, TP53TG3, TP53TG3D, TPD52, TPD52L1, TPPP, TPPP2, TPPP3, TPX2, TRAIP, TRDN, TREH, TREM2, TRHDE, TRIL, TRIM15, TRIM50, TRIM55, TRIM63, TRNP1, TROAP, TRPM2, TRPM3, TRPM6, TRPV4, TRPV6, TSHZ2, TSPAN1, TSPAN12, TSPAN33, TSPAN7, TSPAN8, TST, TTC22, TTC24, TTC36, TTC39A, TTK, TTPA, TTR, TTYH2, TTYH3, TUBA1A, TUBA1B, TUBA4A, TUBAL3, TUBB, TUBB2B, TUBB6, TUFT1, TVP23A, TYMS, TYROBP, TYRP1, UAP1L1, UBASH3B, UBE2C, UBE2QL1, UBE2T, UCK2, UGT1A6, UGT1A8, UGT2A2, UGT2A3, UGT2B10, UGT2B11, UGT2B7, UGT3A1, UGT8, UHRF1, UMOD, UNC5A, UNC5B, UNC5C, UNC5CL, UNC5D, UPB1, UPP2, USH1C, USP2, VASH1, VAV3, VAX2, VCAN, VDR, VEGFA, VEPH1, VGLL1, VIL1, VIPR2, VN1R1, VNN1, VSIG2, VSIG8, VSTM2B, VTCN1, VXN, WASF3, WDHD1, WDR72, WDR76, WDR86, WFDC1, WFDC2, WNK4, WNT3A, WNT4, WNT5B, WWC1, XAGE5, XCL1, XPNPEP2, XYLB, XYLT1, ZCCHC24, ZDHHC11B, ZFPM2, ZFR2, ZG16, ZHX3, ZIC4, ZNF157, ZNF165, ZNF280A, ZNF280B, ZNF280C, ZNF385B, ZNF423, ZNF469, ZNF503, ZNF521, ZNF695, ZNF703, ZNF730, ZYG11A

Column: ijms-17-00475-s001.xlsx-Blatt1_Table_S3-Unnamed_2
Caption: Click here for additional data file
Genes (1587): A1CF, ABCA12, ABCA8, ABCB1, ABCC2, ABCC6, ABCC9, ACADL, ACADS, ACADSB, ACAP1, ACAT1, ACE2, ACMSD, ACOT11, ACOT12, ACOT6, ACP3, ACSBG2, ACSF2, ACSL1, ACSM2B, ACSM3, ACSM5, ACSS1, ACTA1, ACTR3C, ACY1, ACY3, ADA, ADAM19, ADAMTS14, ADAMTS16, ADAP1, ADCY7, ADGRA2, ADGRB2, ADGRF1, ADGRF5, ADGRG1, ADGRG2, ADGRV1, ADH6, ADIRF, ADORA2B, ADORA3, ADRB1, ADTRP, AEBP1, AFF2, AFM, AFP, AGMAT, AGT, AGTR1, AGXT, AGXT2, AIF1L, AK4, AKR7A3, AKR7L, ALDH1A1, ALDH1L1, ALDH4A1, ALDH6A1, ALDH8A1, ALDOB, ALK, ALPK2, ALPL, ALS2CL, AMACR, AMBP, AMDHD1, AMH, ANGPT2, ANGPTL3, ANGPTL6, ANK3, ANKFN1, ANKRD18A, ANKRD2, ANKRD22, ANKRD35, ANKS4B, ANO4, ANO5, ANPEP, ANTXR1, ANXA9, AOC1, AOX1, AP1M2, AP1S3, APBA2, APC2, APCDD1L, APOBEC3C, APOC1, APOC3, APOH, APOM, AQP1, AQP2, AQP3, AQP6, AQP7, ARFGEF3, ARG2, ARHGAP20, ARHGAP22, ARHGAP29, ARHGAP8, ARHGEF16, ARHGEF38, ARK2C, ARL4D, ARL9, ARSF, ARSL, ASB15, ASB9, ASCL3, ASGR1, ASPA, ASPDH, ASPG, ASPM, ASS1, ATAD2, ATAD5, ATP12A, ATP1A1, ATP1A4, ATP1B1, ATP2C2, ATP6V0A4, ATP6V0D2, ATP6V1B1, ATP6V1G3, AVPR1A, AVPR2, AZGP1, B3GAT1, B4GALNT4, BAIAP2L2, BAIAP3, BARX1, BASP1, BBOX1, BCAM, BCL2L10, BDH1, BDKRB1, BDKRB2, BEX5, BHLHE22, BHMT, BHMT2, BICDL1, BICDL2, BKGD, BLM, BLNK, BMP8A, BMPER, BOC, BRCA1, BRCA2, BRSK1, BSND, BSPRY, BTBD17, BTC, BUB1, BUB1B, C10orf67, C11orf52, C11orf86, C11orf87, C16orf89, C19orf33, C1QA, C1QB, C1QC, C1orf115, C1orf116, C1orf210, C2CD4D, C3orf70, C5orf58, C6, C9, CA10, CA12, CA14, CA2, CA4, CABP1, CABYR, CACNA1A, CACNA1G, CACNB3, CALB1, CALCR, CAMK1D, CAMSAP3, CAPN12, CAPN13, CAPZA3, CASR, CASZ1, CATIP, CAVIN4, CBLC, CBX2, CCDC136, CCDC148, CCDC178, CCDC198, CCDC3, CCDC88A, CCK, CCL18, CCND2, CCNE2, CCNI2, CCR1, CD14, CD163, CD163L1, CD180, CD19, CD22, CD24, CD276, CD300A, CD36, CD6, CD68, CD79A, CD84, CD96, CDC20, CDC25C, CDC42BPG, CDC45, CDC50B, CDCA2, CDCA8, CDH1, CDH11, CDH12, CDH15, CDH16, CDH24, CDH7, CDH9, CDK1, CDKL1, CDKL2, CDO1, CDON, CDS1, CEACAM1, CEACAM3, CEMIP, CENPA, CENPE, CENPF, CENPH, CENPK, CENPL, CENPU, CENPW, CEP170, CERKL, CERS1, CES3, CFAP221, CFAP77, CFB, CGN, CGNL1, CHCHD10, CHDH, CHL1, CHN1, CHRM3, CHRNA1, CHRNA5, CHST1, CHST11, CHSY3, CILP, CILP2, CIMAP1C, CIMAP1D, CITED1, CKAP2L, CKB, CKMT1A, CKMT2, CLCN5, CLCNKA, CLCNKB, CLDN10, CLDN14, CLDN16, CLDN19, CLDN2, CLDN20, CLDN23, CLDN3, CLDN4, CLDN7, CLDN8, CLEC18B, CLEC3B, CLIC5, CLMN, CLNK, CLRN3, CLTRN, CLU, CMTM3, CMTM4, CNDP1, CNGA1, CNKSR1, CNR1, CNRIP1, CNTFR, CNTN2, CNTNAP2, CNTNAP3, CNTNAP3B, COBL, COBLL1, COL13A1, COL14A1, COL16A1, COL19A1, COL1A1, COL1A2, COL2A1, COL3A1, COL4A3, COL4A4, COL5A1, COL5A2, COL6A2, COL6A3, COL8A2, COLEC12, COMP, COMTD1, COX7A1, CPA3, CPA6, CPEB2, CPEB4, CPT1A, CPT1C, CPXM1, CPXM2, CPZ, CRB3, CRHBP, CRIPTO, CRTAM, CRYAB, CRYBB3, CRYGD, CRYL1, CRYM, CRYZ, CTHRC1, CTSK, CTSV, CTXN3, CUBN, CWH43, CX3CL1, CXCL14, CXCR4, CXCR6, CXXC4, CYB5A, CYFIP2, CYP26A1, CYP27B1, CYP27C1, CYP3A4, CYP3A7, CYP4A11, CYP4A22, CYP4F12, CYP4F3, CYP8B1, CYRIA, CYS1, CYSTM1, CYTL1, DACT3, DAO, DAPL1, DCAF12L1, DCDC2, DCHS1, DCLK1, DCSTAMP, DCXR, DDC, DDIAS, DDN, DEFB1, DGKK, DHDH, DHRS9, DIO1, DLGAP5, DLK1, DLL3, DMGDH, DMRT1, DMRT2, DMRT3, DMRTA1, DMTN, DNAJC6, DNASE1, DNASE1L2, DNASE1L3, DNER, DNMT3L, DPEP1, DPP10, DPP4, DPYS, DPYSL3, DSCAML1, DSCC1, DSG2, DTL, DUSP4, DUSP9, DYDC2, E2F7, E2F8, EAF2, ECEL1, ECHDC3, ECRG4, EDDM3A, EDNRA, EFHD1, EFS, EGF, EGFLAM, EHD3, EHF, EHHADH, ELF3, ELF5, ELMO3, ELOVL2, ELOVL4, ELOVL7, EMB, EMCN, EME1, EMILIN2, EMX1, EMX2, ENAH, ENAM, ENC1, ENPEP, ENPP3, ENPP5, ENPP6, ENPP7, ENTPD5, ENTPD8, EOMES, EPB41L4B, EPCAM, EPCIP, EPHA1, EPHB1, EPHB2, EPHX2, EPN3, EPS8L2, ERBB3, ERBB4, ERICH2, ERICH4, ERICH5, ERLN, ERP27, ESCO2, ESRP1, ESRP2, ESRRB, ESRRG, ETNK2, ETNPPL, ETV1, ETV4, ETV5, EXOC3L4, EXPH5, EXTL1, EYA1, EZH2, F11, F2RL1, F2RL2, FA2H, FABP1, FABP3, FABP5, FADS2, FAIM2, FAM110C, FAM131B, FAM149A, FAM151A, FAM153A, FAM217A, FAM3B, FAM78A, FAM78B, FANCA, FANCI, FAP, FBLL1, FBLN1, FBLN2, FBLN7, FBN1, FBN2, FBP1, FBXL16, FBXO2, FBXO41, FBXO5, FCAMR, FCGR2C, FFAR3, FGF1, FGF9, FGFR3, FHIT, FKBP10, FKBP7, FLRT2, FLT1, FMO1, FMO4, FMO5, FMOD, FN1, FOLH1, FOLR1, FOLR2, FOLR3, FOXI1, FOXM1, FOXQ1, FPR3, FREM2, FRK, FRMD1, FRMD3, FRMD5, FRMD7, FRRS1L, FSCN1, FSTL1, FSTL4, FTCD, FUT3, FUT5, FUT6, FXYD2, FXYD3, FXYD4, FYB2, FZD2, FZD7, G0S2, G6PC1, GABBR2, GABRA2, GAD1, GAL3ST1, GAL3ST4, GALNT14, GALNT3, GAS7, GATA2, GATA3, GATM, GBA3, GCGR, GCNT1, GCNT4, GDA, GDF1, GDF15, GDNF, GFRA4, GGT1, GGT6, GGTA1, GGTLC1, GGTLC2, GINS1, GINS2, GINS4, GIPC2, GJB1, GJB2, GJC1, GK, GK3, GLDC, GLI3, GLIPR1, GLIPR2, GLOD5, GLRX, GLS, GLTPD2, GLYAT, GLYATL1, GLYCTK, GNG2, GOLT1A, GOT1, GP2, GPC2, GPC5, GPD1, GPR137C, GPR158, GPR160, GPR171, GPR19, GPR65, GPR68, GPRC5B, GPRC5C, GPT, GPX3, GPX7, GPX8, GRAMD1C, GRAMD2A, GRB7, GREM1, GRHL1, GRHL2, GRIN2D, GRTP1, GSTA2, GSTA5, GSTM3, GSTT1, GTSF1, GULP1, GXYLT2, H1-5, H2AC11, H2AC13, H2AC16, H2AC25, H2BW2, H3C11, H3C2, H3C4, H3C7, H4C6, HAMP, HAO2, HAPLN3, HAS2, HECW1, HELT, HEPACAM2, HEY1, HGD, HHLA2, HIC1, HKDC1, HLF, HMCN1, HMGA2, HMGCS2, HNF1A, HNF1B, HNF4A, HNF4G, HOGA1, HOXA11, HOXD8, HPD, HPGD, HPN, HRG, HRK, HS3ST2, HS6ST2, HSD11B2, HSPA12A, HSPA4L, HTR1F, HTR2B, HYAL1, ICA1, IDNK, IDO1, IDO2, IFI16, IGDCC4, IGF2, IGFALS, IGSF9B, IHH, IL10, IL13RA2, IL17D, IL17RB, IL1R2, IL22RA1, IL2RB, IMPA2, INAVA, INHBA, INPP5J, INS-IGF2, IQUB, IRF6, IRX1, IRX2, ISLR, ITGA2, ITGB3, ITGB6, ITGB8, ITLN1, IYD, KCNC1, KCNC4, KCNE1, KCNG1, KCNH2, KCNH6, KCNH8, KCNIP4, KCNJ1, KCNJ10, KCNJ13, KCNJ16, KCNJ3, KCNJ8, KCNK12, KCNK13, KCNK2, KCNN1, KCNT1, KCTD8, KDF1, KHK, KIAA1210, KIF11, KIF12, KIF13B, KIF14, KIF15, KIF18A, KIF1A, KIF20A, KIF2C, KIF3C, KIFC1, KL, KLC3, KLF5, KLHDC8A, KLHL6, KLK1, KLK3, KLK7, KLK8, KLKB1, KLRC1, KLRC4, KLRK1, KMO, KNG1, KRT17, KRT19, KRTAP19-8, KRTAP21-2, KRTAP3-3, KRTAP5-3, KRTAP5-8, KSR2, L1CAM, LAIR1, LAMA4, LAMB4, LAMP5, LAPTM5, LARGE2, LASP1NB, LCN12, LDHD, LDLRAD3, LDLRAD4, LEF1, LEFTY1, LGALS1, LGALS2, LGSN, LHFPL2, LHX1, LHX2, LILRB5, LIN7A, LINGO1, LIPH, LLGL2, LMNB1, LMNB2, LMNTD2, LMO7, LMOD1, LNX1, LOC728392, LOXL2, LOXL3, LPAR1, LPAR4, LPAR5, LPIN3, LPL, LRATD2, LRFN5, LRP4, LRRC17, LRRC19, LRRC43, LRRC4C, LRRC73, LRRN1, LRRN3, LRRN4, LRTM2, LTBP1, LY6H, LY6K, LY86, LY96, LYPD1, LYPD6B, LZTS3, MAB21L4, MACC1, MAD2L1, MAGEL2, MAL, MAL2, MAN1A1, MAOA, MAOB, MAP1B, MAP3K15, MAP4K4, MAP7, MAPT, MARCHF10, MARCHF3, MARCKS, MARCKSL1, MARVELD1, MARVELD3, MCCD1, MCM10, MCM2, MDFI, MDK, MECOM, MEIS1, MEOX1, MEST, MEX3A, MEX3B, MFAP2, MFAP3L, MFAP4, MFGE8, MFSD6L, MIA2, MINAR1, MIOX, MIS18BP1, MISP, MKI67, MLLT11, MLXIPL, MME, MMP11, MMP16, MMP2, MMP23B, MMP24, MMP26, MMP9, MN1, MND1, MOGAT1, MPC1, MPP7, MPPED2, MRC2, MRLN, MRO, MS4A4A, MS4A6A, MS4A7, MSANTD3-TMEFF1, MSRA, MT-ATP6, MT-ATP8, MT-CO2, MT-CO3, MT-CYB, MT-ND1, MT-ND2, MT-ND4, MT-ND5, MT1A, MT1B, MT1E, MT1F, MT1G, MT1H, MT1HL1, MT1M, MT1X, MTARC2, MTTP, MTURN, MTUS1, MUC1, MUC15, MUC20, MUC6, MYBPC2, MYL3, MYLK2, MYO3B, MYO5B, MYOM3, NAAA, NAP1L2, NAT8, NAV3, NCAPG, NCCRP1, NCKAP5, NDC80, NDRG1, NECAB2, NECTIN4, NEDD4L, NEK2, NELL2, NEURL3, NFAM1, NFATC4, NGFR, NHERF4, NINJ2, NIPAL1, NKAIN1, NKAIN3, NLRP3, NME8, NMNAT3, NNAT, NOS1, NOSTRIN, NPHS1, NPHS2, NPNT, NPR3, NPTX2, NPW, NPY, NPY1R, NPY5R, NR0B2, NR1H4, NR1I3, NR2F1, NR3C2, NR6A1, NRCAM, NREP, NRG1, NRXN1, NTF4, NTM, NTN4, NTNG1, NUAK2, NUDT11, NUF2, NUP62CL, NUPR2, NXPH4, OBP2A, ODAM, OGDHL, OIP5, OLFML1, OLFML2B, OLIG1, OR2T10, OR51E1, OR51E2, OR5L2, ORC1, ORC6, OSBPL3, OSR1, OTUD6A, OVOL1, OVOL2, OXER1, OXT, P3H2, P3H3, PADI2, PAH, PALM3, PANK1, PAQR4, PAQR5, PARD6B, PARPBP, PATE2, PBLD, PCARE, PCCA, PCDH1, PCDH18, PCDHB10, PCDHB2, PCDHB6, PCDHB9, PCK1, PCK2, PCLAF, PCOLCE2, PCP2, PDE1C, PDE5A, PDE8B, PDLIM3, PDLIM7, PDZK1, PDZK1IP1, PEG10, PERP, PGPEP1, PHF19, PHYH, PHYHIP, PHYHIPL, PI16, PIANP, PIK3C2G, PIMREG, PIP5K1B, PIPOX, PKHD1, PKLR, PLA1A, PLA2G12B, PLA2G4F, PLA2G7, PLA2R1, PLAAT2, PLAC1, PLCG2, PLCL1, PLCXD3, PLEK2, PLEKHG7, PLEKHH2, PLEKHO1, PLG, PLIN4, PLIN5, PLLP, PLPP4, PLPPR3, PLS1, PLSCR2, PLXDC1, PM20D1, PNP, PNPLA1, PNPLA3, PODXL, POGLUT2, POLE2, POLQ, POU2AF3, POU3F3, PPARA, PPARGC1A, PPFIA2, PPL, PPP1R1A, PRAME, PRC1, PRELID3A, PRKAA2, PRKCB, PRKN, PRLR, PROC, PRODH, PRODH2, PROM2, PROZ, PRR15L, PRR35, PRR5-ARHGAP8, PRRG2, PRRG4, PRRT4, PRRX1, PRSS22, PRSS56, PRSS8, PSD2, PSRC1, PTGER1, PTGER3, PTGFR, PTGFRN, PTGIS, PTH1R, PTPN3, PTPRO, PTPRQ, PTTG1, PTTG2, PURG, PVALB, PXDN, PYCR1, QRFPR, RAB11FIP4, RAB11FIP5, RAB17, RAB19, RAB25, RAB33A, RAB3IP, RAB42, RAB7B, RAB9B, RAD51, RAD51AP1, RADIL, RADX, RAMP3, RANBP3L, RAP1GAP, RAPGEF3, RASAL1, RASD1, RASEF, RASGRP1, RASL12, RASSF7, RBKS, RBM24, RBM47, RBP1, RBP4, RBP5, RCAN2, RCOR2, RCSD1, RDH12, REEP2, REEP6, RERGL, RETREG1, RFLNA, RGL3, RGMA, RGN, RGS17, RGS22, RGS4, RGS9BP, RHBG, RHCG, RHPN2, RIDA, RILP, RIMBP3, RNF152, RNF175, RNF183, RNF186, RNF212B, RNF43, ROR1, RORC, RPL27A, RPRM, RPS6KA6, RRAD, RRAGD, RSPH14, RSPO1, RSPO4, RTKN2, RTN4R, RTP3, RUBCNL, RUNX3, S100A14, S100A2, SACK1B, SACK1F, SACS, SAMD12, SCG5, SCGB1D1, SCGB1D2, SCIN, SCN2A, SCN4B, SCNN1A, SCNN1B, SCNN1G, SCTR, SDC4, SEBOX, SEMA3A, SEMA6D, SERINC2, SERPINA5, SERPINA6, SERPINE1, SERPINF2, SFRP2, SGIP1, SGK2, SGMS2, SGO1, SGPP2, SH2D3A, SH3GL2, SHANK2, SHF, SHMT1, SIAE, SIGLEC1, SIGLEC7, SIX1, SIX2, SKA1, SKA3, SLC10A2, SLC10A4, SLC12A1, SLC12A3, SLC13A1, SLC13A3, SLC15A2, SLC15A3, SLC16A1, SLC16A12, SLC16A4, SLC16A5, SLC16A7, SLC16A9, SLC17A1, SLC17A3, SLC1A1, SLC1A3, SLC22A11, SLC22A12, SLC22A13, SLC22A2, SLC22A24, SLC22A3, SLC22A6, SLC22A7, SLC22A8, SLC23A1, SLC23A3, SLC25A10, SLC25A30, SLC25A4, SLC25A42, SLC25A48, SLC26A4, SLC26A7, SLC26A9, SLC27A2, SLC28A1, SLC2A12, SLC2A2, SLC30A2, SLC30A3, SLC30A8, SLC32A1, SLC34A1, SLC34A3, SLC36A2, SLC37A2, SLC38A11, SLC39A5, SLC3A1, SLC43A2, SLC43A3, SLC44A3, SLC44A4, SLC47A1, SLC47A2, SLC4A11, SLC4A4, SLC4A9, SLC51A, SLC51B, SLC52A3, SLC5A10, SLC5A11, SLC5A12, SLC5A2, SLC5A8, SLC5A9, SLC60A1, SLC6A12, SLC6A13, SLC6A19, SLC7A11, SLC7A7, SLC7A9, SLC9A2, SLC9A3, SLIT1, SLIT3, SLN, SMIM24, SMIM5, SMLR1, SMOC2, SMPD3, SMTNL2, SNCB, SORD, SOST, SOWAHA, SOX11, SOX6, SPATA4, SPC24, SPINK1, SPINK2, SPINK8, SPINT1, SPMIP6, SPNS2, SPOCK3, SPP1, SPR, SPTBN2, SPX, SRARP, SRPX2, SSTR2, ST6GAL2, ST8SIA2, STAC2, STAP1, STAR, STAT4, STIL, STK32B, STMN2, STMN4, STON2, STPG2, STXBP5, SUCNR1, SUGCT, SULT1C2, SUSD2, SUSD5, SVOPL, SYPL2, SYT11, SYT13, SYT9, TACSTD2, TCEA3, TCF4, TDO2, TDRD9, TEDC2, TEK, TENM2, TENM3, TENM4, TET1, TFAP2A, TFAP2B, TFCP2L1, TGFB3, TGFBI, TGFBR3, THBS2, THEMIS2, THRB, THSD7A, THSD7B, TIAM1, TICRR, TINAG, TLCD1, TLDC2, TM4SF5, TMC4, TMEM100, TMEM116, TMEM119, TMEM125, TMEM130, TMEM132A, TMEM139, TMEM150C, TMEM171, TMEM174, TMEM176A, TMEM176B, TMEM178A, TMEM190, TMEM207, TMEM213, TMEM232, TMEM45A, TMEM45B, TMEM47, TMEM52B, TMEM59L, TMEM61, TMEM63B, TMEM72, TMIGD1, TMPRSS2, TMPRSS4, TMSB15A, TMSB15B, TNFRSF11B, TNFRSF4, TNFSF10, TNNI2, TNNT2, TNS4, TOM1L1, TOP2A, TOX3, TP53TG3, TP53TG3D, TPD52, TPPP, TRAIP, TREH, TREM2, TRIL, TRIM15, TRIM50, TRIM55, TRIM63, TRPM2, TRPM3, TRPM6, TRPV4, TRPV6, TSHZ2, TSPAN1, TSPAN12, TSPAN33, TST, TTC22, TTC24, TTC36, TTK, TTPA, TTR, TTYH2, TUBA1B, TUBA4A, TUBAL3, TUBB, TVP23A, TYMS, TYROBP, TYRP1, UBE2C, UBE2T, UGT1A6, UGT1A8, UGT2A2, UGT2A3, UGT2B10, UGT2B11, UGT2B7, UGT8, UHRF1, UMOD, UNC5B, UNC5C, UNC5CL, UPB1, UPP2, USH1C, USP2, VASH1, VAV3, VAX2, VCAN, VDR, VEGFA, VEPH1, VGLL1, VIL1, VSIG2, VSIG8, VSTM2B, VTCN1, VXN, WASF3, WDHD1, WDR72, WDR76, WDR86, WFDC2, WNK4, WNT5B, WWC1, XCL1, XPNPEP2, XYLB, ZCCHC24, ZDHHC11B, ZFR2, ZG16, ZIC4, ZNF157, ZNF280A, ZNF280B, ZNF385B, ZNF423, ZNF469, ZNF521, ZNF695, ZNF703, ZNF730, ZYG11A
